Source: Rummagene, which extracts columns of genes from supplementary tables. Genes are given as human symbols even where the study used another organism, and not in the table's order.

Genes (11): BNC1 CRLF1 DSC3 EREG FJX1 FSCN1 MALL MCEMP1 PTHLH S100A16 SIRPG
Column: mmc3.pdf-9-SYMBOL; mmc3.pdf-9-ENSEMBL; mmc1.pdf-0-SYMBOL; mmc1.pdf-0-ENSEMBL
Caption: Document S2. Article plus supplemental information

Genes (16): ACTA2 ANPEP COMP DAB2 ELN FOXC2 IGFBP2 MGP MMP1 MYL9 OXTR PRSS2 PTX3 RGS4 SPP1 TAGLN
Column: mmc3.pdf-10-Gene; mmc1.pdf-1-Gene
Caption: Document S2. Article plus supplemental information

Genes (33): AGTR1 AHNAK ALDH1L2 ANXA1 ANXA2 CERCAM COL5A1 ECM1 FBN2 FUCA1 GALK1 GNA12 GPC1 GSDMB HS3ST1 IGF1 KRT78 LAMA2 LRP1 MMP9 OAS1 OLR1 PDGFRA PGF PLOD1 PVR RAC3 RBP7 SCEL SH3BP2 SLIT2 TMEM185A TMPRSS11E
Column: mmc3.pdf-11-WNT5A; mmc1.pdf-2-WNT5A
Caption: Document S2. Article plus supplemental information

Genes (34): ACAP1 ADAMTS9 AGTR1 AHNAK AKR1B1 ANXA6 BATF BLNK CACYBP CALR CKB COL6A2 DUSP2 EDNRA EGFL6 FBN1 FSTL1 IFIT3 IGF1 MMP9 NR2F6 OAS1 OLR1 PDE5A PDGFRA PLOD1 PYGB RAC3 RBP7 SH3BP2 SLIT2 STAT1 SULT1C2 TAP1
Column: mmc3.pdf-12-RBP7; mmc1.pdf-3-RBP7
Caption: Document S2. Article plus supplemental information

Genes (37): AHNAK AK3 BUB1B CALR CARD11 CCNB1 CDH1 CDK1 CHPF CPA3 CTSE EDNRA GALK1 HES1 IGF1 IRF5 ISG15 KIF15 LRP8 NEFL NUP188 OAS1 OLR1 ORM1 PDGFD PDGFRA PLA2G2A PTHLH RAC3 RAD54L RBP7 SEMA3F SH3BP2 STAT1 TAP1 THBS4 VWF
Column: mmc3.pdf-13-PPFIBP2; mmc1.pdf-4-PPFIBP2
Caption: Document S2. Article plus supplemental information

Genes (22): AEBP1 ASPM C4orf46 CCNB1 CKAP2L COL1A1 COXFA4L3 CTHRC1 DIAPH3 FGF7 GPR15LG KIF1A MAP1A MLF1 MMP11 MPPED2 MTFR2 NSUN6 OIP5 S100A8 SALL4 SNCAIP
Column: mmc3.pdf-14-BOC; mmc1.pdf-5-BOC
Caption: Document S2. Article plus supplemental information

Paper: PMC10336357
